Gene lists read by software from the paper's tables and supplementary files (Rummagene). Names were converted to human gene symbols, whatever the organism studied; row order is not kept.

Genes (16): CIRBP, GAPDH, HNRNPD, KRT6B, KRT76, NUCLEOLIN, RBM3, RPL21, RPL24, RPL35, RPL35A, RPL36A, RPS11, RPS9, YBX1, YBX3
Column: v1.xml-Table_2-Genes

Paper: PMC13463789
